Paper: PMC2492873
Gene lists read by software from the paper's tables and supplementary files (Rummagene). Names were converted to human gene symbols, whatever the organism studied; row order is not kept.

Column: 1471-2199-9-64.nxml--Gene_symbol
Caption: the two most commonly used software based methods: (1) geNorm [29] and (2) NormFinder [**3**]  Housekeeping gene rankings for each tissue state2 wk ligated + 3 day de-ligatedSDHAYWHAZARBPHPRTUBCACTB-GAPDH
Genes (6): ACTB, GAPDH, HPRT1, SDHA, UBC, YWHAZ
